Paper: PMC4762424
Source: Rummagene, which extracts columns of genes from supplementary tables. Genes are given as human symbols even where the study used another organism, and not in the table's order.

Column: supp_30.4.386_Table_S1.xlsx-Sheet1-Unnamed_1
Caption: Supplemental Material
Genes (19): MYL6, DCTN1, FGFR1, INCENP, ZNF512, PICALM, HLA-A, AKAP8L, AMOTL1, CNOT10, MTX2, DNAAF5, HDLBP, MTMR12, RELA, PTPRF, SEC31A, DBNL, TCF3
